Gene lists read by software from the paper's tables and supplementary files (Rummagene). Names were converted to human gene symbols, whatever the organism studied; row order is not kept.

Genes (11): ACTB CCL2 FOS FOSB FOSL1 FOSL2 GAPDH JUN JUNB JUND SERPINE1
Column: v1.xml-Table_1-Gene

Paper: PMC5939928
